Paper: PMC9194446
Source: Rummagene, which extracts columns of genes from supplementary tables. Genes are given as human symbols even where the study used another organism, and not in the table's order.

Column: fped-10-890755.nxml--mPSL_response
Caption: chemokines (CCL1, CCL2, CCL8, CCL19, CCL20, CCL22, and CCL27) were strongly suppressed by mPSL (**Table 2**)  Summary of cytokines which respond to each treatment (n = 71)CCL24CXCL5CXCL6CXCL12CXCL16FGF2M-CSFPDGF-BBSCGF-bTNF-βTRAILIFN-λ1
Genes (6): CXCL9, IL10, IL5, CCL19, IL3, CCL1

Column: fped-10-890755.nxml--CsA_response
Genes (10): CCL17, CCL22, CXCL10, CCL21, IL6, CCL27, CCL20, CCL26, CCL7, CCL2

Column: fped-10-890755.nxml--Unnamed_5
Genes (7): CX3CL1, CCL23, CXCL13, VEGFA, MIF, CCL25, IL18

Column: fped-10-890755.nxml--Unnamed_7
Genes (10): IL7, CCL11, CCL4, CCL15, IL4, CCL13, CCL5, IL9, CCL3, IL15

Column: fped-10-890755.nxml--Unnamed_8
Genes (7): FGF2, CXCL12, CXCL6, CCL24, CXCL5, CXCL16, TNFSF10
